Gene lists read by software from the paper's tables and supplementary files (Rummagene). Names were converted to human gene symbols, whatever the organism studied; row order is not kept.

Genes (35): RAPH1, SERPINA11, RDH16, SLC4A1, HEMGN, GATM, TFRC, P4HA1, CCL2, SLC16A6, CFAP20, NAV2, GYPA, ASAH2, S100A12, HAMP, GRAMD1C, CPNE8, CCL20, VEGFA, CCDC28A, LIPI, TMEM52B, LIF, MGST2, CRP, CIRBP, LY96, HAL, FUS, JCHAIN, HNRNPDL, GTSF1, SCD, IGSF5
Column: 12917_2024_Article_4469.nxml-Table_2-Unnamed_0

Genes (7): VEGFA, IGSF5, GYPA, TMEM52B, CRP, CCL2, S100A12
Column: 12917_2024_Article_4469.nxml-Table_3-Gene

Genes (21): SLC16A6, DGAT2, CCL2, ESM1, PLN, ADGRG6, JUN, RHAG, CYP1A2, GYPA, AKR1C4, UQCR10, INSIG1, SLC51B, MUC13, CDO1, SPTA1, HEMGN, EPB42, CRP, ECHDC1
Column: 12917_2024_Article_4469.nxml-Table_4-Unnamed_0

Genes (8): VEGFA, GYPA, CCL2, CRP, GAPDH, S100A12, IGSF5, TMEM52B
Column: 12917_2024_Article_4469.nxml-Table_6-Genes

Genes (133): TRAF3IP2, GATM, SLC29A1, TMEM52B, MS4A7, IFIT1, GABRB2, GYPA, LEAP2, CPNE8, SPTA1, ADRA1A, BCL11A, MIOX, LIPK, SQLE, SLC4A1, PLN, SERPINA3, ASAH2, SLA, LY96, SLC16A6, NT5DC2, MBL2, HYKK, P4HA1, CCL2, TNFRSF9, GPRIN1, VNN1, CPT2, CA3, ASPA, SLC51B, RGS2, SPRY1, HACL1, DGAT2, MANEA, MGP, SRGN, ACTR1B, ESM1, MBOAT1, JCHAIN, ASB7, CA1, C1S, UQCR10, MAFB, SLC16A10, GPT2, SPTB, GLYR1, TPMT, SCAMP2, RDH16, SLC13A5, INSIG1, CCDC141, ARRDC3, MUC13, ECHDC1, SLC27A2, IGFBP1, HMGCS1, MRPL49, EPB42, GBP1, GADD45G, JUN, FZR1, CCDC28A, HAL, ENO1, IFI44, CYP1A2, AKR1C4, CCDC38, SUCLA2, HSD17B2, MX1, B2M, GTSF1, PPP1R3B, HEMGN, DCN, CCDC170, CXCL9, PALM2AKAP2, SLC38A1, GNMT, S100A12, HENMT1, PMM1, CFAP20, ST3GAL1, RHAG, PPARA, SFRP1, TAF7, FBXO39, LRRN3, PLIN2, MTMR7, ADGRG6, IFI27, CD180, PI15, MGST2, FETUB, CXCL10, LUM, RSAD2, SELL, LYZ, DNAJC12, CRP, ARG2, IGSF5, FST, ARRDC4, SMPDL3B, CCND2, ALAS1, PPIF, AASS, CDO1, CCL20, SLC25A25, TAFA4, HAMP
Column: 12917_2024_4469_MOESM1_ESM.xlsx-DU_vs_PI-Locus; 12917_2024_4469_MOESM1_ESM.xlsx-DU_SINS_low_vs_PI_SINS_low-Locus; 12917_2024_4469_MOESM1_ESM.xlsx-DU_SINShigh_vs_PI_SINShigh-Locus; 12917_2024_4469_MOESM1_ESM.xlsx-DUlow_vs_DUhigh-Locus; 12917_2024_4469_MOESM1_ESM.xlsx-PI_low_vs_PI_high-Locus; and 2 more

Paper: PMC11740493
